Source: Rummagene, which extracts columns of genes from supplementary tables. Genes are given as human symbols even where the study used another organism, and not in the table's order.

Genes (33): MMP2 ID2 GNRH1 KRT18 TP63 TFAP2C TEAD4 ELF5 ESRRB GATA2 HAND1 ITGA6 GATA3 GCM1 TFAP2A GATA4 HSD17B1 KRT8 ITGA5 CGA PLAC8 SDC1 KRT7 CSH1 PLAC1 CGB8 CYP11A1 VIM GATA6 MMP9 ITGA1 CYP19A1 CDH1
Column: 41598_2020_76313_MOESM1_ESM.docx-1-Gene_Name
Caption: readily formed syncytia within 72 h and did not continue to proliferate (Supplementary Fig. **S1**)  Supplementary Information

Genes (39): HAND1 KRT14 NOTCH2 CGB8 CSH1 ITGA5 GATA6 CGA CDH1 KRT8 GCM1 KRT18 MMP2 GATA3 ELF5 PLAC8 NOTCH1 MMP9 CDH5 ITGA1 TFAP2C BMP1 TFAP2A KRT7 ID2 IL1RN SDC1 TP63 NCAM1 PLAC1 CALD1 GATA2 HTRA4 TEAD4 TCF4 GATA4 VIM ITGA6 TGFB1
Column: 41598_2020_76313_MOESM1_ESM.docx-2-Gene_Name
Caption: readily formed syncytia within 72 h and did not continue to proliferate (Supplementary Fig. **S1**)  Supplementary Information

Genes (12): PRC1 RHNO1 EDA2R MYADM UBE2S H2AX BIRC5 TOP2A CHAC1 PRRG4 WEE1 SUN2
Column: 41598_2020_76313_MOESM1_ESM.docx-5-Cluster_1
Caption: readily formed syncytia within 72 h and did not continue to proliferate (Supplementary Fig. **S1**)  Supplementary Information

Genes (7): TOP2A H2AX ARL6IP1 UBE2S CKAP5 PRC1 BIRC5
Column: 41598_2020_76313_MOESM1_ESM.docx-5-Cluster_2
Caption: readily formed syncytia within 72 h and did not continue to proliferate (Supplementary Fig. **S1**)  Supplementary Information

Genes (9): H2AX SLC7A1 CHAC1 WEE1 PRC1 UBE2S IRS2 BIRC5 TOP2A
Column: 41598_2020_76313_MOESM1_ESM.docx-5-Cluster_5
Caption: readily formed syncytia within 72 h and did not continue to proliferate (Supplementary Fig. **S1**)  Supplementary Information

Genes (8): IRS2 TOP2A CKAP5 THBS1 ARL6IP1 BIRC5 UBE2S PRC1
Column: 41598_2020_76313_MOESM1_ESM.docx-5-Cluster_7
Caption: readily formed syncytia within 72 h and did not continue to proliferate (Supplementary Fig. **S1**)  Supplementary Information

Genes (187): NLRP2 DDX39A BSG ACAA2 CLDN7 ATP6AP1 RBM25 UBE2C PSMB3 ATP6V0D1 RAB11A CDK1 NEMF PRPF19 TIMM23 AP1M2 ACP5 MRPS31 MFGE8 PLK1 EIF4A1 CTSA HSP90B1 POLR2E TPI1 AMDHD2 ACAT1 ISYNA1 TUBA3C MVB12A WDR18 SNRNP70 SUGT1 EIF4A3 ITM2B PSMB6 SF3B2 GRN TAC3 EML2 PSMD3 TMEM205 MYL12A PRSS8 EXOSC8 MTCH2 PSME2 TUFM TECR PNP COMMD3 TMBIM6 AURKB STIP1 GLRX3 STX8 RNASEH2A TK1 PDIA3 TRAPPC4 SKIC8 TXNL1 MPV17L2 CYBA FUS PLTP VPS25 FOLR1 SNRPB2 KPNA2 PA2G4 PSMA6 NDUFV1 GPS1 CHMP4A TUBG1 RAN TYMS NOSIP RBM42 NUDT5 UBB SPCS2 KRR1 PRDX2 TUBA1C SAR1A NECTIN2 JUNB LDHB CTNNBL1 PMEL PKM NUCB2 AHSA1 COMMD4 ATP5PD PSMD7 CD151 ATP5F1C HNRNPH3 PAGE2B MTHFD1 RSL1D1 TALDO1 NSMCE1 DRG1 MRPL46 EIF2S1 POLR2C HEXA GSTP1 DERA NDUFA9 KRT18 ORMDL2 PSMC3 UQCRC2 CDC123 TOMM40 PHB1 PSMA3 PYGL ANXA2 MVD APOE MAGEA4 UFD1 MRPL38 MYL12B BLVRB CDC37 PRDX4 PPP2R1A GOT1 MYL6 MAGOHB HSD17B10 RTCB PSMD12 PSMC1 PELP1 ATP5F1B DPM1 ETFB TSG101 FAM50A PSMC4 ILK RSU1 IRS2 VGLL1 PAGE4 DAD1 ANP32A CLDN6 PGK1 PSMC5 NDUFS3 RUVBL2 KRT7 PRMT1 HMOX1 PSME1 PLD3 LDHA RDM1 ADRM1 GHITM SLC16A3 CKB PCNA AKAP8L BCAP31 TIMM50 PPIB MCTS1 UBC CD9 LGALS3 HSD17B14 XRCC6 MRPL48 ARPC3 TUBA1B NSDHL ESD
Column: 41598_2020_76313_MOESM1_ESM.docx-6-Cluster_1
Caption: readily formed syncytia within 72 h and did not continue to proliferate (Supplementary Fig. **S1**)  Supplementary Information

Genes (172): MPV17L2 TXNL1 RSU1 NLRP2 SAR1A ATP5F1C CKB POLR2C PAGE2B DPM1 TK1 RAB11A PYGL BCAP31 GHITM NUDT5 EML2 GRN MAGEA4 ATP5PD MRPL48 TMEM205 HSP90B1 PA2G4 DDX39A PSMC3 TUBA1B ACAA2 MTCH2 PSMB6 GLRX3 SLC16A3 PSMC1 PSMC4 CTSA PAGE4 TSG101 SUGT1 TMBIM6 PSMD3 PNP KRR1 PRDX2 WDR18 MRPS31 ACAT1 TUBG1 AP1M2 NEMF TECR CTNNBL1 PLD3 PSMD12 PSMA3 HSD17B10 EIF2S1 LDHA ESD NDUFV1 NDUFA9 ETFB CLDN6 UQCRC2 PRPF19 EXOSC8 BLVRB CDC123 PRDX4 SF3B2 TALDO1 LDHB CLDN7 CDK1 PHB1 GSTP1 PMEL ATP5F1B RDM1 STIP1 GPS1 PLK1 ARPC3 RSL1D1 TUFM PSMD7 CD151 NUCB2 FAM50A CD9 PRMT1 UFD1 COMMD3 IRS2 RUVBL2 PSME2 PRSS8 HSD17B14 PSMC5 GOT1 NSMCE1 DRG1 PELP1 PLTP PSMA6 LGALS3 FUS SPCS2 AURKB HNRNPH3 ACP5 KPNA2 MAGOHB PCNA RBM25 TUBA3C UBB APOE KRT18 KRT7 NECTIN2 AHSA1 MVB12A MYL12B COMMD4 SKIC8 PSMB3 ORMDL2 PPIB PKM RTCB HMOX1 MFGE8 PSME1 VGLL1 PGK1 ISYNA1 ADRM1 TIMM50 XRCC6 ANXA2 UBC RNASEH2A TAC3 TYMS ANP32A MVD TPI1 EIF4A3 MYL12A ATP6V0D1 ITM2B SNRPB2 NSDHL RAN HEXA RBM42 CYBA NOSIP CDC37 DERA CHMP4A EIF4A1 FOLR1 MRPL46 PDIA3 MCTS1 MYL6 VPS25 NDUFS3 TRAPPC4 PPP2R1A UBE2C
Column: 41598_2020_76313_MOESM1_ESM.docx-6-Cluster_2
Caption: readily formed syncytia within 72 h and did not continue to proliferate (Supplementary Fig. **S1**)  Supplementary Information

Genes (22): KIF20B BIRC5 UBE2S FOLR1 BRCA2 AURKB PMEL GTSE1 TPX2 RHNO1 H2AX PRC1 CDCA3 CHAF1A TK1 PLK1 KNL1 UBE2C CDK1 TOP2A MCM10 APOE
Column: 41598_2020_76313_MOESM1_ESM.docx-7-Cluster_1
Caption: readily formed syncytia within 72 h and did not continue to proliferate (Supplementary Fig. **S1**)  Supplementary Information

Genes (75): TOP2A TPX2 CDCA3 PKM RTCB BIRC5 ATP5F1B PRC1 ARL6IP1 CD9 UBE2S UBC CKB DLGAP5 PSMC4 PKMYT1 GOT1 RAD51 PLK1 NLRP2 PSMC3 MCM5 NUP37 FAM50A ANXA2 NSDHL CTSA AURKB TUBA3C TK1 CLDN6 SERTAD1 DHCR7 EIF4A3 NUCB2 GHITM PLD3 ORC6 DDX39A CTNNBL1 MCM10 TBL3 PRIM1 UBB PSMD7 PRDX4 GTSE1 LDHA PDIA3 CPAP NUP85 KPNA2 PSMD12 APOE PLTP RUVBL2 BMP7 FEN1 RANGAP1 TUBA1B LGMN PCNA CDK1 MRPS31 PMEL KIF20B ACP5 KNL1 TECR MPV17L2 TAC3 TYMS UBE2C H2AX DRG1
Column: 41598_2020_76313_MOESM1_ESM.docx-7-Cluster_2
Caption: readily formed syncytia within 72 h and did not continue to proliferate (Supplementary Fig. **S1**)  Supplementary Information

Genes (47): PSMA3 EIF4A3 TUBA3C SKIC8 RNASEH2A PRDX2 PSMA6 PMEL TECR KRT18 UBB PSMC5 PSMB3 PRDX4 PSME2 RUVBL2 BLVRB RBM42 EDA2R KRT7 MRPS31 THBS1 PLTP TUFM PSME1 ACAT1 FOLR1 KRT19 RPN2 ISYNA1 NSDHL UBC NUCB2 WEE1 MYADM SLC25A5 LDHB SUGT1 ESD APOE FADS2 ANXA2 MCTS1 BMP7 PSMC4 NUP37 MT1E
Column: 41598_2020_76313_MOESM1_ESM.docx-7-Cluster_3
Caption: readily formed syncytia within 72 h and did not continue to proliferate (Supplementary Fig. **S1**)  Supplementary Information

Genes (25): TK1 RAD51 KPNA2 PKMYT1 NUCB2 KIF20B APOE CDK1 TPX2 AURKB UBE2C TUBA3C CDCA3 TOP2A GTSE1 PLK1 ANXA2 UBB UBC TECR EIF4A3 MCM5 PLEKHF1 PRC1 NUP37
Column: 41598_2020_76313_MOESM1_ESM.docx-7-Cluster_4
Caption: readily formed syncytia within 72 h and did not continue to proliferate (Supplementary Fig. **S1**)  Supplementary Information

Genes (30): PRDX4 ANXA2 PMEL GTSE1 UBB ACP5 MCM5 BMP7 PSME2 PSMB3 CKB UBC PRDX2 APOE FOLR1 ISYNA1 CD9 ATP5F1B PNP TECR LDHA TOP2A BLVRB PLTP MRPS31 TAC3 MAGEH1 CLDN6 PAGE2 NUCB2
Column: 41598_2020_76313_MOESM1_ESM.docx-7-Cluster_5
Caption: readily formed syncytia within 72 h and did not continue to proliferate (Supplementary Fig. **S1**)  Supplementary Information

Genes (8): UBC CDCA3 UBE2C APOE CCNB2 PMEL UBB PLK1
Column: 41598_2020_76313_MOESM1_ESM.docx-7-Cluster_6
Caption: readily formed syncytia within 72 h and did not continue to proliferate (Supplementary Fig. **S1**)  Supplementary Information

Genes (100): KIF20B GTSE1 TUBA1C MYL12A LDHA PRDX2 IRS2 PRDX4 RNASEH2A AHSA1 GOT1 NUP37 TUBA1B CCNB2 TYMS TUBA3C RBM42 DLGAP5 PSME2 ANXA2 POLR2C PSMC5 PSMD7 DDX39A ARL6IP1 UBC PRC1 TUBG1 SARS2 KPNA2 TPX2 UQCRC2 RUVBL2 NUCB2 PSMC3 PLK1 CTNNBL1 TECR PNP TBL3 PRMT1 WDR18 PGK1 NUDT5 SUGT1 DUSP5 HMGB1 BIRC5 UFD1 UBE2C PSMD12 NSDHL PSMC4 DRG1 SAAL1 TOP2A CKB PSMB3 RDM1 RAD51 SLC7A8 CRISPLD2 PRPF19 PSMC1 FOSB AURKB MRPS31 FUS EIF2S1 CARS1 GHITM CIAPIN1 CDCA3 CDK1 SKIC8 KRR1 LDHB XRCC6 SNRPB2 PLTP RTCB EIF4A3 NUP85 SNRNP70 CDKN3 CKLF RPN2 STIP1 TK1 RAB11A FTHL17 MARVELD1 APOE PSMA6 PMEL FAM50A PSMD3 UBB UBE2S MAGOHB
Column: 41598_2020_76313_MOESM1_ESM.docx-7-Cluster_8
Caption: readily formed syncytia within 72 h and did not continue to proliferate (Supplementary Fig. **S1**)  Supplementary Information

Genes (52): FEN1 APOE PRPF19 MVD GOT1 TUBA3C PGK1 CKB TK1 EIF4A3 LDHB PA2G4 CD9 LDHA UBC EDA2R PRDX2 NUCB2 LGALS3 NSDHL GINS2 MPV17L2 PYGL CLDN7 PCNA MPHOSPH8 TECR MCM5 CHAF1A RAB11A FOLR1 CLDN6 CTNNBL1 KRT18 UBB PLTP PPAN ANXA2 RAD51 HSP90B1 PRDX4 NUDT5 MCM10 BLVRB KRT7 PKM NUP85 ORC6 DRG1 PMEL PNP PRIM1
Column: 41598_2020_76313_MOESM1_ESM.docx-7-Cluster_9
Caption: readily formed syncytia within 72 h and did not continue to proliferate (Supplementary Fig. **S1**)  Supplementary Information

Genes (19): FN1 KRT7 TCF4 TP63 ITGA1 CD9 ITGA5 TEAD4 GATA3 TFAP2C ACTB ITGA6 CDX2 NOTCH1 CDH1 MMP2 VIM NOTCH2 ELF5
Column: 41598_2020_76313_MOESM1_ESM.docx-9-Gene
Caption: readily formed syncytia within 72 h and did not continue to proliferate (Supplementary Fig. **S1**)  Supplementary Information

Paper: PMC7644694
